Paper: PMC7692499 (part 12 of 14)
Gene lists read by software from the paper's tables and supplementary files (Rummagene). Names were converted to human gene symbols, whatever the organism studied; row order is not kept.

Column: 41598_2020_77777_MOESM1_ESM.xlsx-Supplementary_Table_3-Unnamed_789
Caption: The 20**1**  Supplementary tables
Genes (38): IGFBP2, DLG4, RER1, PCNA, ABCB9, SRXN1, TLX1, SERTAD3, CAPZB, GNAI3, FSTL1, DST, TP53, UBE2I, SGMS1, L1CAM, GABBR1, NDUFB8, RAD54L, TLE3, EVI5, ABI1, TUBGCP2, MAPK9, ID4, CDCA2, DTL, BCL10, MRTO4, NOTCH2, ATP6V1H, ATP6V1E1, PCLAF, ATRX, UROS, CLP1, FGF13, PES1

Column: 41598_2020_77777_MOESM1_ESM.xlsx-Supplementary_Table_3-Unnamed_790
Caption: The 20**1**  Supplementary tables
Genes (33): KCNN1, GOT1, ID4, BIRC5, KIF3C, NLGN2, VASP, GABBR1, DBT, ABI1, MAPK9, LCAT, NOTCH2, PCLAF, ITPK1, NUMA1, PSENEN, ABCD3, STAM, CDCA2, TUBGCP2, B4GALT2, IGFBP2, UBE2I, RICTOR, NCOA7, CYCS, MAPK8IP2, TP53, SF3A3, MRTO4, ARHGDIG, BCL10

Column: 41598_2020_77777_MOESM1_ESM.xlsx-Supplementary_Table_3-Unnamed_791
Caption: The 20**1**  Supplementary tables
Genes (38): ABCD3, BCL10, PSENEN, DST, AKR1A1, HKDC1, TP53, TLE3, NDUFB8, DBT, TMEM97, TYMS, PLAT, BCL2L2, SERTAD3, VASP, CDCA2, E2F7, DOCK9, GNAI3, TUBB, HDAC5, ITPK1, UROS, SF3A3, DOP1A, POLQ, BUB3, ATP6V1E1, HDAC1, ABI1, NLGN2, PES1, FSTL1, DLG4, TUBGCP2, ATP6V1H, PLK1

Column: 41598_2020_77777_MOESM1_ESM.xlsx-Supplementary_Table_3-Unnamed_792
Caption: The 20**1**  Supplementary tables
Genes (28): L1CAM, CYCS, TP53, ARHGDIG, AKT2, CDKAL1, TUBGCP2, ABCD3, DOCK9, KIF3C, PES1, PLAT, VASP, CHEK1, NLGN2, TMEM97, PSMB2, DLG5, SERTAD3, CCR1, FSTL1, ATP6V1H, GOT1, EPB41, SF3A3, ID4, RRM2, DST

Column: 41598_2020_77777_MOESM1_ESM.xlsx-Supplementary_Table_3-Unnamed_793
Caption: The 20**1**  Supplementary tables
Genes (43): ABCB9, SGMS1, HK2, DST, RBL1, CYBB, ATP6V1H, BCL2L2, TYRO3, AAAS, SMC4, HKDC1, GCNT2, L1CAM, ETHE1, PLAT, PSENEN, TMEM97, ABCD3, TLE3, ELOA, NEGR1, ATP6V1E1, SLC25A28, POSTN, AURKA, SRXN1, IGFBP2, MOV10, NCOA7, DBT, POLQ, ITPK1, RIPK2, TYMS, CHEK1, TAF12, PCLAF, HDAC1, CENPA, CDKAL1, MRTO4, SERTAD3

Column: 41598_2020_77777_MOESM1_ESM.xlsx-Supplementary_Table_3-Unnamed_794
Caption: The 20**1**  Supplementary tables
Genes (28): SRXN1, UROS, BCL2L2, DST, GOT1, TSPO, ID4, SLC25A28, NDUFB8, HKDC1, ATP6V1H, TGFB1, ATRX, FSTL1, DOCK9, PPP1R8, ITPK1, PTPN6, HK2, DLG5, KIF3C, L1CAM, KCNIP2, CDCA2, ABI1, PSENEN, AAAS, SPRY4

Column: 41598_2020_77777_MOESM1_ESM.xlsx-Supplementary_Table_3-Unnamed_795
Caption: The 20**1**  Supplementary tables
Genes (38): VASP, CDC25C, SMOC1, BCL2L2, ELOA, F2RL1, NDUFB8, HYCC2, RICTOR, STAM, CHI3L1, MAPK8IP2, TMEM97, TP53, GABBR1, DOCK9, ATRX, EVI5, HDAC1, AAAS, PLK1, NLGN2, ITPK1, ID4, EZH1, NUMA1, PES1, IDI1, CYCS, EPB41, POLQ, NCOA7, NEGR1, PEF1, HEY1, AKR1A1, SMC4, PLAT

Column: 41598_2020_77777_MOESM1_ESM.xlsx-Supplementary_Table_3-Unnamed_796
Caption: The 20**1**  Supplementary tables
Genes (33): PLAT, STAM, TMEM97, DTNB, ATP6V1E1, RAD54L, PCLAF, RER1, MRTO4, YWHAB, TOP2A, SRXN1, CYCS, CHI3L1, AAAS, DST, CCR1, WASF2, KCNIP2, BUB3, B4GALT2, ABI1, TYRO3, SF3A3, CDCA2, RICTOR, GOT1, SMOC1, VASP, E2F7, PPP1R8, NLGN2, SCP2

Column: 41598_2020_77777_MOESM1_ESM.xlsx-Supplementary_Table_3-Unnamed_797
Caption: The 20**1**  Supplementary tables
Genes (63): FSTL1, EVI5, B4GALT2, DBT, ABCD3, GABRA3, MOV10, SPRY4, HDAC1, TMEM97, KCNIP2, CCR1, CENPA, OAT, ABI1, WASF2, BIRC5, SLC25A28, DTL, ATP6V1E1, AKR1A1, VASP, RICTOR, NCSTN, NOTCH2, MRTO4, PABPC4, TLX1, TUBB, TSPO, DTNB, CHI3L1, CLP1, ATP6V1H, HMMR, RRM2, SRXN1, SHC3, WDR37, PLK1, SGMS1, NLGN2, HS3ST1, NEGR1, SMOC1, BMP2, HEY1, YWHAB, MTF2, SERTAD3, DST, TYRO3, PCNA, SF3A3, GUCY1A1, SMC4, LCAT, BCL10, NEK2, CHEK1, MAPK8IP2, TGFB1, GCNT2

Column: 41598_2020_77777_MOESM1_ESM.xlsx-Supplementary_Table_3-Unnamed_798
Caption: The 20**1**  Supplementary tables
Genes (48): PTTG1, RER1, ITPK1, FSTL1, RRM2, TLX1, TUBB, ATRX, PLAT, STEAP3, XRCC2, ATP6V1E1, SGMS1, B4GALT2, BUB3, AURKB, L1CAM, IGFBP2, NUMA1, HDAC1, TMEM97, WASF2, CCNB2, DBT, HR, CLP1, RAD54L, GNAI3, CHEK1, SF3A3, RICTOR, MDH1, CYCS, ARHGDIG, CCR1, SHC3, CDKAL1, IDI1, GUCY1A1, BCL10, BCL2L2, NLGN2, DTL, GCNT2, ELOA, MRTO4, AKR1A1, ABCB9

Column: 41598_2020_77777_MOESM1_ESM.xlsx-Supplementary_Table_3-Unnamed_799
Caption: The 20**1**  Supplementary tables
Genes (33): CAPZB, ATP6V1H, L1CAM, CCR1, SF3A3, GCNT2, BCL10, DOCK9, HDAC1, PSMB2, BUB3, PES1, B4GALT2, ABI1, CHI3L1, TYRO3, CDCA2, HK2, MTF2, TLE3, NUMA1, RAD54L, DST, RER1, IGFBP2, GNAI3, FSTL1, PLAT, SMOC1, HS3ST1, TP53, ITPK1, DBT

Column: 41598_2020_77777_MOESM1_ESM.xlsx-Supplementary_Table_3-Unnamed_800
Caption: The 20**1**  Supplementary tables
Genes (33): KCNIP2, DNAJC12, PTTG1, CYCS, NUMA1, CENPA, DBT, MRTO4, DLG4, RAD54L, IDI1, L1CAM, ATP6V1H, DLG5, ELOA, HDAC1, RBP1, NDUFB8, CHI3L1, AKR1A1, IGFBP2, BUB3, GNAI3, ABCD3, NCSTN, NLGN2, GUCY1A1, PCLAF, PPP1R8, TMEM97, NEGR1, EZH1, NOTCH2

Column: 41598_2020_77777_MOESM1_ESM.xlsx-Supplementary_Table_3-Unnamed_801
Caption: The 20**1**  Supplementary tables
Genes (43): DTL, GOT1, HS3ST1, NDUFB8, VASP, SLC25A28, FGF13, H2AX, UBE2I, CHI3L1, NLGN2, DLG4, KCNIP2, RICTOR, TYRO3, RIPK2, SRXN1, NCOA7, DBT, FSTL1, CCR1, MOV10, PLK1, ID4, CAPZB, NUMA1, PES1, OAT, CYCS, PSMB2, CDCA2, TGFB1, PLAT, ELOA, ETHE1, NOTCH2, SMOC1, TMEM97, TSPO, TP53, MAPK8IP2, L1CAM, RABEP1

Column: 41598_2020_77777_MOESM1_ESM.xlsx-Supplementary_Table_3-Unnamed_802
Caption: The 20**1**  Supplementary tables
Genes (28): AAAS, PES1, ID4, RER1, DBT, TLE3, ARHGDIG, EVI5, ABCD3, RABEP1, SGMS1, NCOA7, ITPK1, ELOA, WDR37, L1CAM, BUB3, FGF13, HR, PSENEN, FSTL1, PLAT, NUMA1, GOT1, SRXN1, GABBR1, VASP, SMC4

Column: 41598_2020_77777_MOESM1_ESM.xlsx-Supplementary_Table_3-Unnamed_803
Caption: The 20**1**  Supplementary tables
Genes (43): RIPK2, DTL, ATP6V1E1, TSPO, PCNA, NLGN2, PSENEN, MRTO4, CYCS, CCNB2, STAM, CDCA2, LCAT, DLG4, IDI1, DOCK9, PLAT, DOP1A, NOTCH2, F2RL1, AAAS, UROS, GCNT2, CCNE1, ITPK1, HMMR, L1CAM, SMC4, ATRX, HS3ST1, NCOA7, SRXN1, TGFB1, MTF2, KIF3C, WASF2, DLG5, POLQ, MDH1, SCP2, SERTAD3, SPRY4, FGF13

Column: 41598_2020_77777_MOESM1_ESM.xlsx-Supplementary_Table_3-Unnamed_804
Caption: The 20**1**  Supplementary tables
Genes (43): KIF18A, NEGR1, YWHAB, PLAT, HKDC1, CDC25C, GUCY1A1, SMC4, EPB41, EVI5, CHI3L1, CDKAL1, GNAI3, VASP, GCNT2, HEY1, ABCD3, SRXN1, ARHGDIG, F2RL1, ELOA, SLC25A28, UROS, ATRX, MOV10, TGFB1, PES1, CYBB, DLG4, MDK, AKT2, MRTO4, AAAS, HDAC5, SPRY4, KCNIP2, HDAC1, ATP6V0A1, DOCK9, HR, ABI1, NLGN2, TYMS

Column: 41598_2020_77777_MOESM1_ESM.xlsx-Supplementary_Table_3-Unnamed_805
Caption: The 20**1**  Supplementary tables
Genes (33): FSTL1, OAT, DBT, SLC25A28, ELOA, DST, TGFB1, GABBR1, BUB3, ATP6V1E1, PES1, CYBB, HR, ITPK1, TUBGCP2, CCR1, BMP2, ATRX, CDKAL1, FGF13, RICTOR, MDH1, TYMS, MRTO4, CENPA, NLGN2, TP53, SF3A3, NDUFB8, ID4, F2RL1, KCNIP2, PCLAF

Column: 41598_2020_77777_MOESM1_ESM.xlsx-Supplementary_Table_3-Unnamed_806
Caption: The 20**1**  Supplementary tables
Genes (38): NOTCH2, TYMS, NDUFB8, MRTO4, BCL2L2, L1CAM, SERTAD3, ABI1, SLC25A28, NCOA7, SMOC1, TSPO, TGFB1, RABEP1, FGF13, RAD54L, AKR1A1, CDC6, PSMB2, GOT1, SF3A3, EZH1, F2RL1, HK2, NLGN2, ETHE1, OAT, TMEM97, KCNIP2, UROS, DTL, FSTL1, TP53, RICTOR, PES1, PPP1R8, CDCA2, AAAS

Column: 41598_2020_77777_MOESM1_ESM.xlsx-Supplementary_Table_3-Unnamed_807
Caption: The 20**1**  Supplementary tables
Genes (28): TMEM97, GOT1, IGFBP2, RABEP1, UBE2I, POLR1D, RBL1, ABCD3, SPRY4, FGF13, DOCK9, ITPK1, SMOC1, PTTG1, DLG4, AAAS, RAD54L, DLG5, CAPZB, KCNIP2, DBT, PES1, HMMR, CDCA2, CYCS, ELOA, ATP6V1E1, DST

Column: 41598_2020_77777_MOESM1_ESM.xlsx-Supplementary_Table_3-Unnamed_808
Caption: The 20**1**  Supplementary tables
Genes (28): SCP2, PLAT, NLGN2, ATP6V1E1, GOT1, ARHGDIG, PES1, RICTOR, DTL, CYCS, HR, SMOC1, CCR1, CYBB, L1CAM, SMC4, HKDC1, RER1, RABEP1, ETHE1, ATP6V0A1, TLX1, BCL2L2, ATRX, DOCK9, MTF2, SLC25A28, XRCC2

Column: 41598_2020_77777_MOESM1_ESM.xlsx-Supplementary_Table_3-Unnamed_809
Caption: The 20**1**  Supplementary tables
Genes (48): RICTOR, ATP6V1H, NUMA1, RER1, SCP2, PPP1R8, CHEK1, SMC4, GCNT2, POLQ, RABEP1, NEGR1, SRXN1, PCNA, F2RL1, DOP1A, YWHAB, HS3ST1, NOTCH2, NCOA7, EZH1, SHC3, BUB3, AKT2, XRCC2, KCNIP2, SLC25A28, DTNB, BCL2L2, CHI3L1, TGFB1, HR, SPRY4, KIF3C, PES1, TSPO, PLAT, KIF5C, ABCD3, BMP2, SGMS1, NCSTN, MTF2, IGFBP2, BCL10, HEY1, SERTAD3, EVI5

Column: 41598_2020_77777_MOESM1_ESM.xlsx-Supplementary_Table_3-Unnamed_810
Caption: The 20**1**  Supplementary tables
Genes (28): DOCK9, RER1, ITPK1, ELOA, UROS, CAPZB, TUBGCP2, DBT, B4GALT2, STAM, NEGR1, TP53, RAD54L, ABCD3, KCNIP2, L1CAM, TMEM97, NDUFB8, POLR1D, PPP1R8, NLGN2, DST, CCR1, SPRY4, RBL1, GABBR1, SHC3, ATRX

Column: 41598_2020_77777_MOESM1_ESM.xlsx-Supplementary_Table_3-Unnamed_811
Caption: The 20**1**  Supplementary tables
Genes (53): LCAT, CCNE1, GABBR1, CDCA2, TLX1, CAPZB, TYMS, XRCC2, CYCS, MDK, PES1, SLC25A28, CDKAL1, L1CAM, RER1, MAPK8IP2, MRTO4, WDR37, BUB3, NLGN2, MTF2, FSTL1, MDH1, DAP, MOV10, DOP1A, CYBB, HK2, RRM2, TRIB1, DLG5, PTPN6, AKR1A1, EPB41, DST, SDC1, TSPO, DOCK9, VASP, PCNA, DTNB, ATP6V1E1, NFYC, CHI3L1, ITPK1, PLAT, CCR1, ABCD3, SNAP91, HDAC1, HS3ST1, SCP2, AAAS

Column: 41598_2020_77777_MOESM1_ESM.xlsx-Supplementary_Table_3-Unnamed_812
Caption: The 20**1**  Supplementary tables
Genes (28): ITPK1, F2RL1, AURKA, TGFB1, ETHE1, GCNT2, RBL1, TYRO3, MTF2, ELOA, L1CAM, TMEM97, NDUFB8, HDAC1, PPP1R8, RAD54L, DLG5, HS3ST1, DOCK9, UROS, SLC25A28, OAT, SMOC1, DBT, E2F7, POSTN, POLQ, NEGR1

Column: 41598_2020_77777_MOESM1_ESM.xlsx-Supplementary_Table_3-Unnamed_813
Caption: The 20**1**  Supplementary tables
Genes (28): NLGN2, ABI1, GNAI3, NCOA7, BUB3, ABCD3, DLG4, RICTOR, HKDC1, B4GALT2, L1CAM, KCNIP2, TUBGCP2, PCLAF, DOCK9, DST, E2F7, DTNB, SLC25A28, MRTO4, POLQ, BCL2L2, NEGR1, PPP1R8, HDAC1, ATP6V1E1, FGF13, CAPZB

Column: 41598_2020_77777_MOESM1_ESM.xlsx-Supplementary_Table_3-Unnamed_814
Caption: The 20**1**  Supplementary tables
Genes (48): ATP6V1E1, PLAT, ITPK1, MDK, CCR1, SERBP1, PEF1, ATP6V1H, IGFBP2, TYMS, POLQ, MOV10, HEY1, TP53, TUBGCP2, HS3ST1, CYCS, SMOC1, SLC25A28, VASP, CYBB, CAPZB, BUB3, GOT1, KIF5C, SF3A3, GCNT2, EVI5, IDI1, XRCC2, PSMB2, ID4, HDAC1, KIF1B, NFYC, F2RL1, SHC3, FSTL1, NCOA7, CDKAL1, GABBR1, NEGR1, DBT, RIPK2, AURKA, MRTO4, BMP2, DST

Column: 41598_2020_77777_MOESM1_ESM.xlsx-Supplementary_Table_3-Unnamed_815
Caption: The 20**1**  Supplementary tables
Genes (33): ABCD3, YWHAB, CCR1, ID4, TAF12, SGMS1, AAAS, PLAT, NCOA7, H2AX, MAPK8IP2, ELOA, DTL, B4GALT2, E2F7, HKDC1, PLK1, NEGR1, WDR37, TLX1, EPB41, FSTL1, RBL1, MAPK9, CDCA2, NUMA1, SF3A3, RAD54L, DOP1A, SMOC1, DST, TP53, XRCC2

Column: 41598_2020_77777_MOESM1_ESM.xlsx-Supplementary_Table_3-Unnamed_816
Caption: The 20**1**  Supplementary tables
Genes (43): ATP6V1E1, CDKAL1, SGMS1, F2RL1, CENPA, HMMR, POLR1D, PLAT, TGFB1, PSMB2, BUB3, SMOC1, CYBB, DOP1A, XRCC2, CAPZB, AAAS, HR, HK2, SRXN1, PEF1, ELOA, SERTAD3, SLC25A28, RER1, E2F7, HS3ST1, GOT1, CLP1, B4GALT2, YWHAB, KCNIP2, NCOA7, RAD54L, BCL10, CDC6, IDI1, KIF3C, HKDC1, VASP, CCR1, NUMA1, MAPK8IP2

Column: 41598_2020_77777_MOESM1_ESM.xlsx-Supplementary_Table_3-Unnamed_817
Caption: The 20**1**  Supplementary tables
Genes (28): STAM, ETHE1, AKR1A1, GOT1, DLG4, RICTOR, SNAP91, FSTL1, PPP1R8, KCNIP2, MRTO4, XRCC2, B4GALT2, BCL2L2, TMEM97, AAAS, MDK, NCOA7, CYCS, TYMS, CDCA2, DBT, DOCK9, VASP, ABI1, PCNA, AKT2, GABBR1

Column: 41598_2020_77777_MOESM1_ESM.xlsx-Supplementary_Table_3-Unnamed_818
Caption: The 20**1**  Supplementary tables
Genes (43): TGFB1, DST, SPRY4, NLGN2, DOP1A, HKDC1, TP53, PPP1R8, ASPM, COL3A1, B4GALT2, AAAS, FSTL1, AKR1A1, CYCS, SNAP91, H2AX, IDI1, CAPZB, GNAI3, MRTO4, F2RL1, TRIB1, WDR37, DOCK9, TSPO, GOT1, TLX1, TUBGCP2, CCR1, PES1, DLG4, NUMA1, HK2, ATP6V1E1, PLAT, KIF3C, MTF2, AKT2, TYRO3, EPB41, CDCA2, MOV10

Column: 41598_2020_77777_MOESM1_ESM.xlsx-Supplementary_Table_3-Unnamed_819
Caption: The 20**1**  Supplementary tables
Genes (28): MAPK9, ITPK1, NCOA7, TMEM97, DTL, SERTAD3, RAD54L, NUMA1, FSTL1, CHEK1, PLK1, FGF13, TUBGCP2, NDUFB8, PTPN6, PES1, DLG4, ELOA, MRTO4, GNAI3, ABCD3, ATP6V1E1, TP53, ATRX, ARHGDIG, RICTOR, NLGN2, KIF3C

Column: 41598_2020_77777_MOESM1_ESM.xlsx-Supplementary_Table_3-Unnamed_820
Caption: The 20**1**  Supplementary tables
Genes (43): EVI5, RAD54L, XRCC2, CYBB, DOP1A, DST, MOV10, HS3ST1, DLG4, KCNIP2, B4GALT2, NCOA7, CLP1, PES1, FSTL1, NOTCH2, SDC1, TLX1, PPP1R8, TMEM97, H2AX, SGMS1, WDR37, RIPK2, RICTOR, CDKAL1, TP53, TLE3, NDUFB8, NLGN2, WASF2, MRTO4, AAAS, ATP6V1E1, ABCD3, IGFBP2, ITPK1, NEGR1, IDI1, SNAP91, UROS, CYCS, PLAT

Column: 41598_2020_77777_MOESM1_ESM.xlsx-Supplementary_Table_3-Unnamed_821
Caption: The 20**1**  Supplementary tables
Genes (43): BUB3, PLAT, UBE2I, CYBB, EPB41, F2RL1, SPRY4, GOT1, NUMA1, HKDC1, PES1, WASF2, SLC25A28, NCOA7, FGF13, CHEK1, STAM, L1CAM, PPP1R8, CDKAL1, CYCS, AKT2, TGFB1, UROS, DTL, SMC4, SF3A3, ITPK1, ATP6V1E1, PCLAF, MTF2, ATRX, SCP2, CHI3L1, SGMS1, ARHGDIG, BCL2L2, HDAC1, GABBR1, HDAC5, AURKB, STEAP3, GNAI3

Column: 41598_2020_77777_MOESM1_ESM.xlsx-Supplementary_Table_3-Unnamed_822
Caption: The 20**1**  Supplementary tables
Genes (33): SGMS1, PSENEN, ABI1, ID4, RAD54L, NCOA7, GCNT2, EPB41, ABCD3, POLR1D, TUBGCP2, CDCA2, GNAI3, GOT1, YWHAB, VASP, RICTOR, IGFBP2, GABBR1, L1CAM, FGF13, CDKAL1, HDAC5, TMEM97, DLG5, AAAS, PCLAF, SF3A3, RER1, TGFB1, KIF1B, STAM, B4GALT2

Column: 41598_2020_77777_MOESM1_ESM.xlsx-Supplementary_Table_3-Unnamed_823
Caption: The 20**1**  Supplementary tables
Genes (28): BCL10, BCL2L2, ITPK1, PPP1R8, POLR1D, ATRX, HDAC5, CLP1, ELOA, ATP6V0A1, SHC3, SF3A3, FGF13, NCOA7, KIF5C, HKDC1, KCNIP2, CHI3L1, RBL1, SGMS1, IGFBP2, GNAI3, BUB3, GOT1, GABBR1, SLC25A28, TMEM97, TGFB1

Column: 41598_2020_77777_MOESM1_ESM.xlsx-Supplementary_Table_3-Unnamed_824
Caption: The 20**1**  Supplementary tables
Genes (33): TP53, CDCA2, ARHGDIG, HR, GOT1, ATP6V1E1, SLC25A28, KCNIP2, EPB41, GNAI3, GABBR1, SF3A3, UBE2I, RIT1, WDR37, SRXN1, NUMA1, ITPK1, ATRX, TYMS, CYCS, TGFB1, FSTL1, NCOA7, IGFBP2, CYBB, L1CAM, LCAT, HEY1, FGF13, MTF2, TLX1, BUB3

Column: 41598_2020_77777_MOESM1_ESM.xlsx-Supplementary_Table_3-Unnamed_825
Caption: The 20**1**  Supplementary tables
Genes (43): RIPK2, GOT1, TMEM97, SERTAD3, ITPK1, PCLAF, HKDC1, MRTO4, HS3ST1, TSPO, WDR37, ASPM, DOP1A, IDI1, CYCS, PEF1, RICTOR, KCNIP2, CDCA2, KIF3C, PPP1R8, SERBP1, L1CAM, DST, TYRO3, DLG5, SMC4, COL3A1, ABCD3, HDAC1, CHI3L1, AKT2, MDK, HDAC5, DOCK9, AAAS, GABBR1, BCL2L2, TUBGCP2, NLGN2, HK2, RIT1, CLP1

Column: 41598_2020_77777_MOESM1_ESM.xlsx-Supplementary_Table_3-Unnamed_826
Caption: The 20**1**  Supplementary tables
Genes (33): BUB3, PCLAF, ABI1, DLG4, VASP, MRTO4, ELOA, ATP6V1E1, E2F7, PEF1, PLAT, IDI1, SF3A3, TAF12, BCL10, HDAC5, CCR1, DLG5, RAD54L, NOTCH2, B4GALT2, CHEK1, NEGR1, DBT, TMEM97, SGMS1, HK2, CDKAL1, CDC6, AURKA, TP53, ATRX, KCNIP2

Column: 41598_2020_77777_MOESM1_ESM.xlsx-Supplementary_Table_3-Unnamed_827
Caption: The 20**1**  Supplementary tables
Genes (48): HEY1, SLC25A28, RABEP1, RER1, HDAC5, MOV10, F2RL1, EVI5, BMP2, MDK, CYBB, FSTL1, TYRO3, ATP6V0A1, AAAS, GNAI3, DBT, MTF2, RICTOR, MRTO4, B4GALT2, HS3ST1, SF3A3, TLX1, KCNIP2, ETHE1, DST, NDUFB8, HK2, WASF2, PLAT, SERTAD3, VASP, ITPK1, HR, XRCC2, CCR1, FGF13, HYCC2, SHC3, ATRX, RAD54L, TYMS, PCLAF, E2F7, DOCK9, POLQ, GOT1

Column: 41598_2020_77777_MOESM1_ESM.xlsx-Supplementary_Table_3-Unnamed_828
Caption: The 20**1**  Supplementary tables
Genes (43): ABCD3, PSENEN, PPP1R8, STAM, SHC3, PES1, SRXN1, ITPK1, AAAS, CDCA2, POLQ, SLC25A28, TGFB1, DBT, HKDC1, HS3ST1, GOT1, SF3A3, DOP1A, PSMB2, DNAJC12, HR, RAD54L, PCLAF, CYBB, NCOA7, ATRX, SMOC1, HDAC5, EVI5, ARHGDIG, ABI1, CDKAL1, BUB3, DOCK9, MAPK8IP2, RBL1, CLP1, POSTN, ELOA, NEGR1, FGF13, CHI3L1

Column: 41598_2020_77777_MOESM1_ESM.xlsx-Supplementary_Table_3-Unnamed_829
Caption: The 20**1**  Supplementary tables
Genes (28): SF3A3, CDC6, SLC25A28, HDAC1, RABEP1, EPB41, GNAI3, STAM, SERTAD3, DOCK9, ABCD3, NEGR1, SRXN1, RAD54L, SMC4, DLG5, SHC3, FGF13, SPRY4, GOT1, PES1, BCL2L2, TUBB, AAAS, KCNIP2, CAPZB, SMOC1, DLG4

Column: 41598_2020_77777_MOESM1_ESM.xlsx-Supplementary_Table_3-Unnamed_830
Caption: The 20**1**  Supplementary tables
Genes (28): ITPK1, IDI1, NLGN2, STEAP3, HEY1, TP53, KIF5C, GNAI3, B4GALT2, H2AX, PLAT, BUB3, PPP1R8, SHC3, MRTO4, NDUFB8, HR, TMEM97, KCNIP2, HDAC5, SRXN1, SF3A3, VASP, ATP6V0A1, NCOA7, CCR1, NUMA1, ABCD3

Column: 41598_2020_77777_MOESM1_ESM.xlsx-Supplementary_Table_3-Unnamed_831
Caption: The 20**1**  Supplementary tables
Genes (43): STAM, PSMB2, KCNIP2, FSTL1, MOV10, DST, GOT1, BCL10, ABI1, WDR37, ASPM, HDAC5, PPP1R8, RBL1, ABCB9, L1CAM, EVI5, IDI1, E2F7, FGF13, TMEM97, PTTG1, SMOC1, CCR1, NUMA1, NLGN2, DLG4, MRTO4, B4GALT2, SGMS1, SMC4, DBT, TLX1, ID4, ATP6V1E1, TUBGCP2, VASP, NCOA7, ATP6V1H, AAAS, GUCY1A1, PCNA, PLAT

Column: 41598_2020_77777_MOESM1_ESM.xlsx-Supplementary_Table_3-Unnamed_832
Caption: The 20**1**  Supplementary tables
Genes (33): TP53, DLG4, ATRX, PES1, ITPK1, NLGN2, FGF13, RBL1, TUBGCP2, STAM, BMP2, CCR1, SPRY4, EPB41, SMC4, AAAS, ABI1, ID4, SRXN1, SLC25A28, GOT1, TYMS, NDUFB8, DST, ATP6V1H, ABCD3, MRTO4, NCOA7, DBT, ATP6V1E1, PPP1R8, TGFB1, GNAI3

Column: 41598_2020_77777_MOESM1_ESM.xlsx-Supplementary_Table_3-Unnamed_833
Caption: The 20**1**  Supplementary tables
Genes (38): HDAC1, FGF13, MOV10, DST, KCNIP2, RBP1, DLG4, EPB41, TMEM97, SF3A3, TYRO3, NLGN2, CDCA2, WASF2, STAM, CCNE1, L1CAM, BCL10, ABI1, SRXN1, ATP6V1H, AAAS, PCLAF, RIPK2, SLC25A28, E2F7, PLAT, IDI1, YWHAB, PTPN6, CYBB, RABEP1, BMP2, DBT, CHEK1, FSTL1, F2RL1, PES1

Column: 41598_2020_77777_MOESM1_ESM.xlsx-Supplementary_Table_3-Unnamed_834
Caption: The 20**1**  Supplementary tables
Genes (38): RER1, YWHAB, PPP1R8, PCLAF, TLE3, SMOC1, BUB3, DTL, ID4, RICTOR, ARHGDIG, RAD54L, NUMA1, IGFBP2, HOPX, XRCC2, RRM2, LCAT, SGMS1, NCOA7, L1CAM, KCNIP2, BCL2L2, HKDC1, GABBR1, TP53, ABCD3, CDCA2, PLAT, RBP1, GCNT2, FGF13, RABEP1, DLG4, CCR1, CAPZB, TMEM97, TUBGCP2

Column: 41598_2020_77777_MOESM1_ESM.xlsx-Supplementary_Table_3-Unnamed_835
Caption: The 20**1**  Supplementary tables
Genes (43): SLC25A28, SGMS1, XRCC2, RABEP1, EPB41, DTL, FGF13, STEAP3, GCNT2, SERTAD3, TMEM97, NUMA1, ELOA, ABI1, ATP6V1E1, DOCK9, DLG5, PSENEN, PES1, ITPK1, F2RL1, CYCS, HK2, CHEK1, PCNA, PTTG1, EVI5, IGFBP2, BMP2, MOV10, TGFB1, CAPZB, L1CAM, SF3A3, CHI3L1, SDC1, ABCD3, DBT, KIF3C, STAM, ID4, POLR1D, PLAT

Column: 41598_2020_77777_MOESM1_ESM.xlsx-Supplementary_Table_3-Unnamed_836
Caption: The 20**1**  Supplementary tables
Genes (33): CCR1, MRTO4, PCLAF, HKDC1, NLGN2, L1CAM, ABCD3, CDCA2, SPRY4, SERTAD3, PSENEN, UROS, DOCK9, ABI1, TGFB1, BUB3, CAPZB, SGMS1, TYMS, ID4, PPP1R8, ITPK1, DNAJC12, GCNT2, BCL2L2, DST, BIRC5, FSTL1, LCAT, TUBGCP2, NDUFB8, TP53, RICTOR

Column: 41598_2020_77777_MOESM1_ESM.xlsx-Supplementary_Table_3-Unnamed_837
Caption: The 20**1**  Supplementary tables
Genes (43): TLE3, ITPK1, WDR37, KIF18A, FSTL1, E2F7, SRXN1, EVI5, NCOA7, CCNB2, AAAS, GNAI3, TMEM97, ABI1, DBT, STAM, DTL, RICTOR, MDH1, BUB3, RAD54L, ELOA, PSMB2, KIF5C, FGF13, ARHGDIG, CAPZB, PSENEN, STEAP3, CDKAL1, SERTAD3, SPRY4, GUCY1A1, PPP1R8, NEGR1, NLGN2, RRM2, KIF3C, GCNT2, BMP2, L1CAM, NOTCH2, IGFBP2

Column: 41598_2020_77777_MOESM1_ESM.xlsx-Supplementary_Table_3-Unnamed_838
Caption: The 20**1**  Supplementary tables
Genes (33): DTL, XRCC2, SERTAD3, HS3ST1, SF3A3, EVI5, TLE3, RICTOR, DST, PES1, ATP6V0A1, KCNIP2, ITPK1, MRTO4, DOCK9, TP53, HR, TMEM97, CHI3L1, CCR1, IGFBP2, FSTL1, TGFB1, TYRO3, DOP1A, PLAT, ABI1, ELOA, NUMA1, GPR132, SMC4, RAD54L, RABEP1

Column: 41598_2020_77777_MOESM1_ESM.xlsx-Supplementary_Table_3-Unnamed_839
Caption: The 20**1**  Supplementary tables
Genes (53): WASF2, KIF5C, SF3A3, CDCA2, NLGN2, DOCK9, PSENEN, NOTCH2, POSTN, SPRY4, RIPK2, MDK, MAPK8IP2, ITPK1, DBT, MRTO4, GUCY1A1, YWHAB, SDC1, SRXN1, HR, CHI3L1, ETHE1, ATP6V1H, NCOA7, HKDC1, FSTL1, ELOA, VASP, E2F7, SERTAD3, NDUFB8, CYCS, GCNT2, TLX1, BCL10, PES1, BCL2L2, NEGR1, H2AX, CDKAL1, IGFBP2, CCR1, GNAI3, PSMB2, EPB41, DLG4, HK2, ID4, ATP6V0A1, DTL, MOV10, TUBGCP2

Column: 41598_2020_77777_MOESM1_ESM.xlsx-Supplementary_Table_3-Unnamed_840
Caption: The 20**1**  Supplementary tables
Genes (43): HR, RAD54L, KIF5C, TGFB1, AAAS, SGMS1, NUMA1, FSTL1, PSMB2, NCOA7, MAPK9, ATP6V1E1, EZH1, MRTO4, SMC4, WASF2, MOV10, ITPK1, AKT2, SCP2, MADD, CYCS, ATRX, TP53, IGFBP2, HKDC1, L1CAM, PLAT, CHI3L1, NOTCH2, KCNIP2, SLC25A28, GOT1, SRXN1, HEY1, EPB41, GABBR1, PCNA, DLG4, RIT1, SHC3, DLG5, SF3A3

Column: 41598_2020_77777_MOESM1_ESM.xlsx-Supplementary_Table_3-Unnamed_841
Caption: The 20**1**  Supplementary tables
Genes (58): POLQ, CHI3L1, TUBB, ITPK1, CDCA2, PLAT, DST, ABI1, NUMA1, AAAS, GNAI3, CCNE1, NOTCH2, WASF2, DAP, ATP6V1E1, SF3A3, IDI1, TYMS, POLR1D, HKDC1, KIF5C, DOP1A, UBE2I, RBL1, RBP1, MAPK9, KIF3C, PSMB2, GPR132, VASP, GUCY1A1, TUBGCP2, CCR1, SMC4, RICTOR, RAD54L, HR, PCLAF, SHC3, DLG4, PTPN6, TP53, YWHAB, KCNIP2, NLGN2, IGFBP2, XRCC2, GCNT2, TMEM97, CLP1, RER1, AKR1A1, ELOA, SDC1, CYCS, GOT1, MOV10

Column: 41598_2020_77777_MOESM1_ESM.xlsx-Supplementary_Table_3-Unnamed_842
Caption: The 20**1**  Supplementary tables
Genes (33): DNAJC12, PSMB2, HS3ST1, RBL1, CYBB, POSTN, CAPZB, SF3A3, VASP, RAD54L, PCNA, ATP6V1H, GNAI3, TMEM97, DLG4, GABBR1, MOV10, PLAT, HKDC1, PES1, ID4, MTF2, MRTO4, KCNIP2, NUMA1, ITPK1, RABEP1, TLE3, PPP1R8, SDC1, TP53, ATP6V1E1, DLG5

Column: 41598_2020_77777_MOESM1_ESM.xlsx-Supplementary_Table_3-Unnamed_843
Caption: The 20**1**  Supplementary tables
Genes (33): ATP6V1H, STAM, FGF13, CCNB2, DLG4, CCR1, TLE3, NCOA7, ABCD3, TYMS, GNAI3, DST, BCL2L2, RER1, SERTAD3, MRTO4, CLP1, SGMS1, RICTOR, TAF12, ELOA, GCNT2, BUB3, ITPK1, PPP1R8, PLAT, E2F7, CDCA2, HKDC1, CYBB, CYCS, TMEM97, MAPK8IP2

Column: 41598_2020_77777_MOESM1_ESM.xlsx-Supplementary_Table_3-Unnamed_844
Caption: The 20**1**  Supplementary tables
Genes (38): BUB3, SMOC1, DBT, TP53, CYCS, RER1, EPB41, ABCD3, HEY1, SCP2, PLAT, MDK, HDAC5, TYMS, TMEM97, KCNN1, BCL2L2, SGMS1, NFYC, NLGN2, IGFBP2, ARHGDIG, B4GALT2, TUBGCP2, NUMA1, SHC3, GABBR1, PCLAF, GOT1, HR, CYBB, DAP, FGF13, DOCK9, HDAC1, CDCA2, KCNIP2, CDKAL1

Column: 41598_2020_77777_MOESM1_ESM.xlsx-Supplementary_Table_3-Unnamed_845
Caption: The 20**1**  Supplementary tables
Genes (33): HDAC5, PLAT, B4GALT2, DBT, CHI3L1, ATP6V1E1, NLGN2, RICTOR, ABI1, VASP, RAD54L, GOT1, ELOA, GNAI3, SF3A3, KCNIP2, L1CAM, CYCS, CLP1, DLG4, FGF13, ATRX, POLQ, CENPA, HMMR, DLG5, CDKAL1, NOTCH2, TGFB1, YWHAB, ATP6V0A1, BCL10, PPP1R8

Column: 41598_2020_77777_MOESM1_ESM.xlsx-Supplementary_Table_3-Unnamed_846
Caption: The 20**1**  Supplementary tables
Genes (48): HR, ID4, RER1, MADD, UBE2I, SLC25A28, SF3A3, GNAI3, PSMB2, POSTN, TYMS, TYRO3, KIF5C, AURKA, ABCD3, SRXN1, SGMS1, PTPN6, SHC3, CCNE1, CHI3L1, PCLAF, HKDC1, GCNT2, HK2, CLP1, BCL2L2, DLG4, KCNIP2, DLG5, ELOA, BIRC5, CYCS, ITPK1, CDC6, MDK, ABI1, TP53, VASP, BUB3, PES1, HDAC1, CDCA2, STAM, FSTL1, DBT, ATP6V1H, MOV10

Column: 41598_2020_77777_MOESM1_ESM.xlsx-Supplementary_Table_3-Unnamed_847
Caption: The 20**1**  Supplementary tables
Genes (38): GABBR1, SCP2, SERTAD3, PSMB2, NDUFB8, VASP, RBL1, CDCA2, MDH1, POLQ, AURKA, CDC6, RAD54L, B4GALT2, TP53, PPP1R8, BIRC5, NEGR1, L1CAM, ATP6V1E1, HR, TGFB1, WDR37, RER1, HYCC2, MTF2, TUBGCP2, CYCS, DLG5, HS3ST1, DBT, FSTL1, ABI1, DOCK9, BCL2L2, ITPK1, ID4, CCNB2

Column: 41598_2020_77777_MOESM1_ESM.xlsx-Supplementary_Table_3-Unnamed_848
Caption: The 20**1**  Supplementary tables
Genes (68): RBP1, ETHE1, PCLAF, TLE3, NEK2, DLG4, MADD, NOTCH2, KIF1B, NDUFB8, CDKAL1, NUMA1, CENPA, ITPK1, ATP6V0A1, IGFBP2, RRM2, PES1, ATP6V1E1, PABPC4, DLG5, PSMB2, UBE2I, ABCD3, MAPK8IP2, KIF18A, CLP1, DBT, DST, EPB41, CDCA2, DTL, TOP2A, HMMR, UROS, PEF1, SERTAD3, BIRC5, LCAT, WASF2, FSTL1, ATRX, GNAI3, BCL10, NFYC, AKT2, CDC20, VASP, EVI5, PLAT, TGFB1, GCNT2, HK2, ABCB9, OAT, AURKA, EZH1, GUCY1A1, AAAS, STEAP3, TUBB, BCL2L2, ABI1, TYRO3, ID4, CHEK1, MOV10, CAPZB

Column: 41598_2020_77777_MOESM1_ESM.xlsx-Supplementary_Table_3-Unnamed_849
Caption: The 20**1**  Supplementary tables
Genes (28): HDAC1, SLC25A28, DOCK9, TMEM97, SF3A3, SMOC1, PCLAF, RER1, TLE3, TYMS, FSTL1, KCNIP2, KCNN1, XRCC2, RICTOR, TYRO3, MRTO4, B4GALT2, CCR1, NDUFB8, HYCC2, BUB3, NEGR1, AAAS, CDCA2, PPP1R8, IGFBP2, SRXN1

Column: 41598_2020_77777_MOESM1_ESM.xlsx-Supplementary_Table_3-Unnamed_850
Caption: The 20**1**  Supplementary tables
Genes (48): PES1, PTPN6, CDCA2, RIPK2, BCL10, ITPK1, IDI1, CDKAL1, SERTAD3, MAPK9, PSENEN, CLP1, BCL2L2, TLX1, COL3A1, NDUFB8, HKDC1, B4GALT2, GNAI3, UROS, SGMS1, ABI1, ELOA, GOT1, PCLAF, HS3ST1, EPB41, TYRO3, AAAS, RAD54L, CYBB, GUCY1A1, POSTN, HDAC1, SDC1, FGF13, ATP6V1H, CCNB2, NLGN2, CAPZB, SMC4, SRXN1, TMEM97, TLE3, EVI5, TP53, DLG4, KCNIP2

Column: 41598_2020_77777_MOESM1_ESM.xlsx-Supplementary_Table_3-Unnamed_851
Caption: The 20**1**  Supplementary tables
Genes (28): ITPK1, SLC25A28, GNAI3, CDKAL1, IGFBP2, BCL10, NDUFB8, NCOA7, DAP, TLE3, STAM, GOT1, ATP6V1H, HKDC1, ELOA, ABCD3, PES1, GABBR1, BUB3, VASP, L1CAM, NUMA1, HYCC2, ARHGDIG, ABI1, SF3A3, CCR1, ATRX

Column: 41598_2020_77777_MOESM1_ESM.xlsx-Supplementary_Table_3-Unnamed_852
Caption: The 20**1**  Supplementary tables
Genes (68): ETHE1, STEAP3, NUMA1, SMC4, PABPC4, TOP2A, WDR37, MOV10, ATRX, CDCA2, DOP1A, RIPK2, B4GALT2, TMEM97, EVI5, HR, SMOC1, CDKAL1, AKR1A1, NCSTN, NFYC, ATP6V1E1, RBP1, NCOA7, CHI3L1, GNAI3, TYMS, PES1, RABEP1, ATP6V1H, SERTAD3, MAPK8IP2, IDI1, RBL1, AKT2, BMP2, CCNB2, L1CAM, CYCS, AURKA, KIF5C, STAM, POLR1D, BUB3, EPB41, SCP2, GABBR1, SNAP91, TGFB1, DLG4, PCNA, RER1, HEY1, ID4, IGFBP2, CHEK1, RAD54L, TP53, PLAT, CENPA, CAPZB, DST, TLE3, BCL2L2, CDC6, TSPO, RIT1, TUBGCP2

Column: 41598_2020_77777_MOESM1_ESM.xlsx-Supplementary_Table_3-Unnamed_853
Caption: The 20**1**  Supplementary tables
Genes (48): PLK1, PCLAF, BUB3, PCNA, GOT1, NDUFB8, ITPK1, IDI1, STAM, CCR1, CYCS, PSMB2, BMP2, FSTL1, SRXN1, GNAI3, EVI5, NCOA7, UROS, SGMS1, TGFB1, RICTOR, GCNT2, ELOA, MRTO4, E2F7, HKDC1, DLG4, IGFBP2, TMEM97, RER1, ABCD3, AKR1A1, VASP, DOP1A, TYMS, ATP6V1E1, EPB41, L1CAM, CDK4, FGF13, PEF1, ARHGDIG, SMOC1, GABBR1, DOCK9, KIF5C, AAAS

Column: 41598_2020_77777_MOESM1_ESM.xlsx-Supplementary_Table_3-Unnamed_854
Caption: The 20**1**  Supplementary tables
Genes (43): ID4, CDCA2, ATP6V1E1, GABBR1, STAM, PLAT, GNAI3, CCNB2, DBT, POLQ, VASP, DOCK9, NLGN2, TP53, B4GALT2, CYBB, RIPK2, PPP1R8, BCL2L2, HDAC5, TYMS, SGMS1, MAPK8IP2, CCR1, NCOA7, RAD54L, NEGR1, RICTOR, ELOA, SPRY4, DLG5, DLG4, KCNIP2, BUB3, BCL10, E2F7, MDK, SF3A3, ATP6V1H, TOP2A, CYCS, LCAT, MRTO4

Column: 41598_2020_77777_MOESM1_ESM.xlsx-Supplementary_Table_3-Unnamed_855
Caption: The 20**1**  Supplementary tables
Genes (43): RAD54L, POSTN, NEGR1, TSPO, DOCK9, GABBR1, SRXN1, NFYC, PEF1, SLC25A28, KCNIP2, HKDC1, WDR37, ITPK1, GOT1, IDI1, DLG4, HR, DBT, BCL2L2, NCOA7, F2RL1, TMEM97, ABCD3, ARHGDIG, RABEP1, CHI3L1, MDK, E2F7, ELOA, SGMS1, BUB3, NLGN2, AAAS, RICTOR, PLAT, CYCS, HS3ST1, ID4, PSMB2, DLG5, CDCA2, HDAC1

Column: 41598_2020_77777_MOESM1_ESM.xlsx-Supplementary_Table_3-Unnamed_856
Caption: The 20**1**  Supplementary tables
Genes (28): ABCD3, ARHGDIG, STAM, CDKAL1, DNAJC12, KCNIP2, HR, GABBR1, GOT1, GNAI3, CDC6, ITPK1, HS3ST1, NUMA1, ABI1, ATRX, PCNA, TYMS, HMMR, CYBB, PES1, DBT, EVI5, NCOA7, B4GALT2, POLQ, ETHE1, NEK2

Column: 41598_2020_77777_MOESM1_ESM.xlsx-Supplementary_Table_3-Unnamed_857
Caption: The 20**1**  Supplementary tables
Genes (38): RAD54L, DST, IGFBP2, ATP6V1E1, TGFB1, LCAT, MRTO4, TUBGCP2, AURKA, PLAT, NLGN2, SERTAD3, AKT2, FGF13, DBT, TYMS, KCNIP2, SERBP1, AAAS, SMOC1, MOV10, CHI3L1, BUB3, MAPK8IP2, EVI5, RBL1, VASP, CLP1, PES1, PCLAF, DOCK9, SGMS1, SRXN1, RIPK2, PSMB2, TYRO3, ELOA, COL3A1

Column: 41598_2020_77777_MOESM1_ESM.xlsx-Supplementary_Table_3-Unnamed_858
Caption: The 20**1**  Supplementary tables
Genes (48): SF3A3, NLGN2, HS3ST1, EZH1, HKDC1, UBE2I, BCL2L2, TLX1, AURKA, RIPK2, HDAC5, BMP2, STAM, PTPN6, ABCD3, SERTAD3, FSTL1, XRCC2, DTL, BIRC5, GNAI3, CYCS, NOTCH2, MTF2, ABI1, KCNIP2, ATP6V0A1, ATP6V1H, HDAC1, IDI1, DOP1A, LCAT, PCLAF, EVI5, SGMS1, ELOA, MOV10, SMOC1, MDK, DST, FGF13, PSMB2, DOCK9, SPRY4, TYRO3, NCOA7, TP53, ID4

Column: 41598_2020_77777_MOESM1_ESM.xlsx-Supplementary_Table_3-Unnamed_859
Caption: The 20**1**  Supplementary tables
Genes (43): XRCC2, CDCA2, ABCD3, MDK, CHI3L1, DBT, SF3A3, RIT1, RIPK2, PLAT, HYCC2, NLGN2, STAM, FGF13, CDKAL1, TYMS, DOCK9, MRTO4, ITPK1, ABI1, DLG5, AAAS, NUMA1, CAPZB, CYBB, FSTL1, SGMS1, HS3ST1, DLG4, TLX1, NOTCH2, HDAC5, L1CAM, KIF3C, EPB41, GOT1, WDR37, NCOA7, PTPN6, PPP1R8, ID4, HKDC1, SERTAD3
